Paper: PMC12583151
Source: Rummagene, which extracts columns of genes from supplementary tables. Genes are given as human symbols even where the study used another organism, and not in the table's order.

Column: 41417_2025_939_MOESM6_ESM.docx-0-Variable
Genes (16): ASXL1, CBL, CEBPA, DNMT3A, ETV6, EZH2, GATA2, IDH2, NPM1, NRAS, RUNX1, SF3B1, SRSF2, TET2, TP53, U2AF1
